Paper: PMC5691665
Source: Rummagene, which extracts columns of genes from supplementary tables. Genes are given as human symbols even where the study used another organism, and not in the table's order.

Column: nutrients-09-01048.nxml--Cytokine
Caption: IL-13 and lower concentrations of IL-9, IL-17A and IFN-γ at T0 than BF infants (**Table 4**)  Plasma cytokine concentrations (pg/mL) in infants with CMA before treatment (T0), and after 4 months of treatment with either AAF or HSF (T1) and in healthy breast-fed (BF) infantsIL-1βIL-2IL-4IL-9IL-12p70IL-13IL-17AIL-22TNF-αIFN-γ
Genes (6): IL13 IL17A IL2 IL22 IL4 IL9
